Paper: PMC11058990
Source: Rummagene, which extracts columns of genes from supplementary tables. Genes are given as human symbols even where the study used another organism, and not in the table's order.

Column: DataSheet_1.docx-0-Gene
Genes (6): SOX2, KLF4, GAPDH, BMI1, ABCG1, B3GAT3
